Paper: PMC9444073
Source: Rummagene, which extracts columns of genes from supplementary tables. Genes are given as human symbols even where the study used another organism, and not in the table's order.

Column: BST-50-1207.nxml--Gene
Caption: to be phosphorylated by CDKL5 that do not contain the known CDKL5 consensus motif (**Table 2**)  Proteins phosphorylated by CDKL5 but do not contain the consensus CDKL5 motifDNMT1HDAC4NGL-1, KIAA1580, LRRC4CSMAD3SOX9IQGAP1MeCP2PSD95, DLG4SHTN1, SHOT1
Genes (5): DNMT1, HDAC4, IQGAP1, SMAD3, SOX9
